Paper: PMC10876302
Source: Rummagene, which extracts columns of genes from supplementary tables. Genes are given as human symbols even where the study used another organism, and not in the table's order.

Column: CDTP2024-8649365.nxml-Table_1-Primer
Genes (8): ABCG1 ABCG8 CYP7A1 GAPDH LDLR PCSK9 SCARB1 SREBF2
